Paper: PMC9367727
Source: Rummagene, which extracts columns of genes from supplementary tables. Genes are given as human symbols even where the study used another organism, and not in the table's order.

Column: foods-11-02366.nxml--Target
Caption: (GAPDH) as the housekeeping gene or the primer pairs for either gene were present (**Table 1**)  Sequences of RT-PCR primers for gene expression analysisCD80CD200RMRCD64GAPDH
Genes (5): CD200R1, CD80, FCGR1A, GAPDH, NR3C2
